Paper: PMC11858373
Source: Rummagene, which extracts columns of genes from supplementary tables. Genes are given as human symbols even where the study used another organism, and not in the table's order.

Column: molecules-30-00783.nxml-Table_2-CarbonNumber; molecules-30-00783.nxml-Table_3-CarbonNumber
Genes (6): C4A, C5, C6, C7, C9, OCA2

Column: molecules-30-00783.nxml-Table_4-CarbonNumber; molecules-30-00783.nxml-Table_12-CarbonNumber
Genes (7): C12orf57, C4A, C5, C6, C7, C9, OCA2

Column: molecules-30-00783.nxml-Table_6-CarbonNumber
Genes (8): C12orf57, C4A, C5, C6, C7, C9, OCA2, SUPT20H

Column: molecules-30-00783.nxml-Table_7-CarbonNumber
Genes (6): C12orf57, C4A, C5, C6, C7, C9
